Paper: PMC2786264
Gene lists read by software from the paper's tables and supplementary files (Rummagene). Names were converted to human gene symbols, whatever the organism studied; row order is not kept.

Column: v1.xml-Table_2-Template
Genes (13): DUSP10, SSH2, PTPN1, PTPRT, STYX, PTPRO, PTPRC, DUSP5, PTEN, DUSP26, PTPN13, PTPRN, PTPRB

Column: v1.xml-Table_2-Template_1
Genes (12): DUSP15, CDC14B, DUSP13B, ACP1, DUSP3, CDKN3, DUSP18, DUSP22, TNS1, DUSP23, PTP4A1, MTMR2
